Gene lists read by software from the paper's tables and supplementary files (Rummagene). Names were converted to human gene symbols, whatever the organism studied; row order is not kept.

Genes (1110): RACK1 NPC2 HSPA4 TBCA HK1 PLAA RRBP1 S100A9 MYH9 P4HB HR CASP1 VPS13C CNN2 PACSIN2 MARCKS UBE2K HEBP2 BAX RCC1 SF3B2 CUL3 ADAR AHCY ARFGAP2 CAPZA1 SNRPA1 POLR2H VARS1 NUP205 MARCKSL1 RPS13 HNRNPR SEC14L6 ECI1 PPP3CA RPS21 CIRBP SRPRA RPL36 IVD COPB2 SERPINB2 ERC1 PNP RPL30 RPS4X LCN2 DCTN2 AIMP2 PSMB9 APMAP CHCHD3 ARL13A HADHB JPT2 NT5C3A DDX19B SOD2 PSMD11 CAPNS1 SLC30A7 MTPN NDUFA5 CALR PSMB4 TRIM29 PCMT1 PSMC2 PRDX2 TMSB4X CLTC SNRPN FSCN1 HNRNPC VCP BUB3 PDLIM1 RPL7 RAP1GDS1 GGH CPNE3 PURB NDRG4 EIF4EBP1 ALDH1A3 PDCD5 FIS1 LRPPRC NUCLEOLIN NCLN PTMS RPS24 TMSB10 GNG5 TMEM70 C1QBP CLIC1 TPD52L2 WARS1 STK26 SPAG9 COPG1 ATIC TRA2B ARG1 ECH1 MRPL49 RPS9 STAT1 HERPUD1 RPS19 TRIM28 RTN3 AHSG RPS3A HDGF GOLGA2 CLUH SF3A1 RPL13 EIF2S1 CLNS1A ZFR LOC102724023 ZC3HAV1 P4HA1 DARS1 CDC5L SUMO2 OCIAD2 SP100 UGGT1 TBL3 PSMA6 TOMM22 HNRNPA1 SBDS CORO1C SF3B5 NDUFS3 ATP1A1 SGTA PGD SRRM1 KHDRBS1 DNASE2 PAK2 ACAT1 EIF3CL SPATS2L NUP54 IER3IP1 LSR EEF1G LRRFIP1 CAT ECHS1 PVR FBL S100A8 HYOU1 CCT8 RPL35A PSMC3 UBAP2L RPL38 NUCKS1 TSFM TOP1 PHGDH MIX23 OXSR1 PEX14 RBMX RPL18A SH3GL1 RBM3 EIF3B VASP AARS1 FKBP15 M6PR CAPN2 KIF5B GSPT2 ERO1A UBA2 HINT1 NPM1 PSMA7 BCAP31 RBM39 EPHA2 ATXN10 RAB2A DBNL LOC102724594 RPS28 HMGA1 ACTR2 PLEC DSC1 RPL3 VTI1B RPS6 MRPS2 COQ4 APEX1 PRDX1 VCL NOP58 TWF1 RPL14 SNX1 EIF2AK2 ACBD3 DAD1 CCR6 RTN4 UBXN1 SUCLG2 NEXMIF DYNC1H1 SFXN1 ATL3 HSPA5 PLOD1 AGPS ARHGDIA HSD17B4 HRNR ELOC DTD1 CHORDC1 PLOD2 SLC25A22 IMMT RPS11 LANCL2 GPN1 TARDBP WTAP FLNB TBL2 GTF2F2 HMGA2 CAPRIN1 TMA7 CNOT12 ANXA11 SPINT2 SRPRB TMCO1 GSDME SSB PFN2 TES GMPS SNRPE PRMT1 CSTF2 NLRP6 CLPTM1 SCPEP1 ALYREF RPS3 STIP1 HP1BP3 OXCT1 TAP1 SERPINB1 HDLBP ATP5F1D ABCF1 EPCAM NAPA RPS26 SAR1A SRPK1 RPL17-C18orf32 APIP DLD PHPT1 GNPNAT1 VAMP8 PPL S100A2 PSPC1 RPL24 PFDN2 NUCB2 TMEM258 SF3B4 EEF2 MAP7 CLDN1 SRSF11 RER1 PSMD13 IDH3A TRIM25 CWC22 PNN OTUB1 MBOAT7 TRMT10C EIF3F VAT1 PUS1 ATP5F1A NOLC1 SNAP23 STK39 ACO2 PSME3 RPL23 RPL18 VDAC1 BCLAF1 TOMM40 RALA EMD HDGFL2 AKAP12 ZNF652 ERAP1 REEP5 PRDX3 TIGD6 RNPS1 COX7A2 CKAP4 AK1 LASP1 FLG SREK1 MCM2 PPM1G FAM120A DNA2 CASP14 FH H1-10 ITGB4 TIAL1 F3 RELA PPP1R12A CDV3 ATP2A2 BST2 UPP1 PELO G3BP2 GSTO1 GANAB SSRP1 PDP1 SLC35B2 CCT3 HNRNPU SRP72 MYL12A GNAS SPTBN1 MAD1L1 SKP1 RAB11B TMX1 RPL15 AFDN LDHB SBSN LAMP1 DDOST RBM8A UBE2N CD47 HMGN2 ACADVL RHOA COX6B1 PTGR1 BID SERPINB3 TBCB RCN1 TPP2 WDR5 AP1B1 HSPA9 OCIAD1 RPL34 CCT7 RPL7A TPR NUMA1 SMARCA4 SRRM2 NOP56 ANXA7 NAMPT LDLR TINAGL1 SUMF2 PKM H4C1 SCARB2 ACTN4 TPM3 OGDHL TMEM17 CLTA SNRPF CALD1 S100A16 TXNL1 ABCE1 RPL5 RPS18 S100A14 XRN2 TCOF1 GPD2 SRP14 TRIM44 RPRD1B CALM1 PCNA RPL10 MT2A FUS SEC13 CS LGALS3BP FNTA RRAS2 CFL1 ECPAS HNRNPL DAP3 TAGLN2 BAG2 RPL27A RAD23B RALY CDSN EGFR CAP1 ADSL EIF3H EZR NSFL1C GNB1 PSMB5 RPN2 CAD H1-0 HSPD1 RAB5C POLE3 SRSF2 EPRS1 ATP5F1C CSDE1 SEC24C RPL27 TPI1 SSBP1 IARS1 ERLIN2 PABPC1 XPO1 DPP3 CEP97 NOMO1 LSM12 YTHDF2 SRSF1 LUC7L3 NDUFS6 DDX17 PUF60 CWC15 RPSA SMC3 KPNA4 RBM4 SPTAN1 GTF2I RAB21 TGOLN2 PXN RANBP1 PTBP3 ALDH18A1 NUP88 VBP1 DSG2 ADRM1 ACSL3 ELOVL1 IFITM2 SRP19 MVP CCT6A ST13 CRK S100A11 RPS7 SCAMP1 ALDH9A1 CAV1 CD59 PCBP1 SRP54 ESYT1 PPIF BAG6 MACROH2A1 RPL32 SFT2D2 CALML5 RNH1 FLNA TRIM68 MDH1 MDH2 PSMD5 EIF3I NUDCD1 PSMB2 EPHA7 MTAP LAMB3 GADD45GIP1 DHX9 ATP6V1G1 SFPQ SARS2 CFAP61 NUFIP2 MAP4 RPA1 DNAJB1 SF1 PPP1R14B SPCS2 SRSF6 TPD52 EIF2S2 BRI3BP RPS27A SNRPB2 LARP1 MYL6 MTA2 RPL26 RTRAF PHF3 RAB7A NUDT5 NAP1L1 FHL2 MANF PRDX5 ANXA5 ATP5F1B CTPS1 SLC2A1 BSG STMN1 ANXA3 ERGIC3 DDX1 TGM3 UQCRC2 PPA2 ILF2 SYNGR2 CTNND1 RPN1 VAPB RPS20 MTHFD1 PDHX TMED10 CALU NAPG C4A EHD4 JCHAIN TACSTD2 PRDX6 ATP5PF TFRC PYM1 CLIP1 ALCAM RANGAP1 CTSC SLK RPS5 HMOX2 RDH11 ASPH ATP6V1B2 OLA1 SEC23B TOMM34 NACA PGK1 CMPK1 GRN PCNP ERH VDAC2 CSTB SRSF3 TUBA1A COPA PPT1 SUMO1 SAFB GLG1 ECM1 IDH1 COPS8 SRP68 FASN SQOR DSTN KPNA3 TSN RPS27L RCN2 PTPN1 ATP5MG SNRNP70 EDC4 SSR4 IMPDH2 PHB2 DYNLL1 MYO6 POLR2C BZW1 ZYX COL17A1 SERBP1 FKBP4 EEF1D PSMD14 TXNDC5 TAP2 PDIA6 SNRNP200 TJP2 MYBBP1A ALB PML TIMM44 IFI16 PSMB1 MAIP1 AP1S1 EIF2S3 UQCRC1 ETFB CNBP IPO7 JUP YTHDF3 PPP2R1A NAA11 CORO1B EIF3G MT-CO2 DAZAP1 PMM2 MTCH2 G6PD AHSA1 SCAMP3 PAWR FARSA HLA-B HNRNPM EIF4H EIF4A3 EIF3L PTGES2 SNX6 MRPL12 ATXN2L YWHAZ PSMD2 CAPN1 IDH2 SCRN1 PITPNB PDHA1 PDAP1 PSMA3 PSMC5 PIP CIAPIN1 SSR3 ANXA8L1 RPS10 PAICS HSPB1 CTSB CDC37 CDK1 EIF3E FLG2 MCM5 MAGEA4 CTNNA1 ZNRD2 KTN1 RPL11 SND1 STRAP GSS RPS8 TCP1 ICAM1 DNAJC10 EIF4A1 MCM4 HM13 RARS1 RPLP0 EWSR1 EMG1 ACTL6A CBX5 FXR2 G3BP1 TALDO1 IL1A KPNB1 SUGT1 PSME1 ACLY BZW2 SEC22B NAP1L4 CCT2 GART SLC3A2 PSAP RBX1 HBB ARPC1B PGRMC2 GOT2 PRPF19 PSMA4 RPL12 KBTBD3 EIF3K ATP5PD ATP6V1E1 ACIN1 TNFAIP2 SLC25A5 PGAM1 PFN1 EIF4G2 NPM3 PSMA1 IGF2BP3 PPFIA1 MATR3 SMS PARVA NUP107 CRELD2 RPS12 PTPA DHFR RCC2 CHD4 TLN1 EPS8L2 CD44 DLST CYBA COX4I1 DYNC1I2 CTNNB1 SNRPD3 SEC61B PRPF8 PDS5A SQSTM1 UCHL3 FKBP2 RPL35 SUB1 DNAJA1 HADHA THBS1 PSMA5 HPRT1 RPS17 ITGB1 AIFM1 ARHGAP17 FEN1 EIF3J TMED9 GNAI2 DSG1 BLMH OAT MRPL11 ACP1 NUDC SHMT2 PHF5A UBA1 DCTN1 ARCN1 MIF PDIA4 CBX3 PASD1 GRSF1 BTF3 CTTN RBBP4 MCM6 ANXA1 USP14 SRRT TMPO STOM CAPZB CAND1 LRRC59 NUCB1 CANX REPS2 CACYBP EDF1 PEBP1 MYO1C ORMDL3 RPS14 PPP1CA RPL9 UTP6 ALDOA MSH2 COPS5 HNRNPUL2 RFC2 H3-3B PPP2R2A DDX21 PMPCA TMEM33 LIMA1 RPL6 WDR1 NME2 LUC7L2 YARS1 PKP1 MRPS18B CSTA H2AJ IPO5 PSME2 GSTK1 RSL1D1 CAST SRC STX7 HNRNPK EHBP1L1 TPT1 NIBAN1 HSP90B1 PTGES3 ARF3 ADSS2 EIF5 LMAN2 DNAJB11 THRAP3 PSMD7 ERP44 MICOS10-NBL1 RPL23A SF3A2 MAT2A RPL36AL CHMP4B EEA1 PLIN3 EIF2B2 USO1 RAN XRCC5 SSR1 CUL4B TUFM HSD17B10 SF3B1 FUBP1 EHD1 RANBP2 OPTN GNAI3 APOL2 PARK7 LETM1 LGALS1 VPS35 RPL13A TARS1 TECR UBQLN2 COX5A PPIA PEDS1-UBE2V1 ELAVL1 TXNDC17 FKBP3 H1-2 SF3B3 EXOSC3 COPB1 PFDN6 CLTB RPL8 DYNC1LI2 CCT4 NMI EPHB4 SLC7A5 SERPINH1 SRSF9 NUP155 RNF126 DUT CLINT1 AGFG1 MYO1B SET ANXA2 APOO HAT1 HARS1 ACTB COLGALT1 RPL4 EIF2A ATAD3A EIF4B NAA15 HNRNPH1 ITGA6 HNRNPH3 FKBP1A RPL29 FAM3C METAP1 PSMD12 NDUFB10 YBX1 FARSB BASP1 CLIC4 NOP2 PDIA3 MPZL1 SDHA RAP1B LAP3 EFHD2 SLC1A5 POLDIP3 PABPN1 TUBB4B GAPDH HNRNPAB PSMB6 EPS15L1 GSTP1 PARP1 ATP5PB TFG MCM3 DDX39A RPL19 STOML2 NMT1 EIF5A EML4 TSLIG3B RUVBL2 NUP93 CSE1L CDC42 WDR43 HIBADH ENSA GLUD1 IGF2BP2 H2BC17 VAMP3 GPS1 PRKDC TOMM70 RPL28 SUCLG1 RUVBL1 RPLP2 TMEM132D HDAC2 TKT PLP2 TNS3 HACD3 SERPINB12 MAPRE1 B2M SLC16A3 GOLGA4 PICALM RPL10A STT3A OAS3 GGCT EIF6 XRCC6 EIF4G1 KARS1 SART1 TCEA1 PPIB ERP29 HSPE1 PPA1 SRP9 FABP5 BANF1 MYOF DSP ZMPSTE24 OPA1 KMT2D COPS4 SLC16A1 PPP2CA RRP1 HMGN1 TRIP11 DIAPH1 SCP2 SLC25A11 WFDC2 PFKP RPS2 ENO1 ILF3 PA2G4 RPS25 LYZ RPL22 TXN PSMC6 PFDN1 GPI EIF3A MPDU1 IQGAP1 NDUFS1 SOD1 SNU13 TOR1AIP1 AHNAK SORD EPB41L2 COTL1 RAB1B PTMA MTDH CLPB ANP32A COPS3 NAA50 DCD ACTR3 NANS CCT5 PRKCSH COPZ1 ALDH7A1 ALDH2 MYDGF GDI2 ETFA
Column: ADVS-7-2002747-s002.xlsx-2nd_RNA--Unnamed_0
Caption: Supporting Information  Click here for additional data file

Genes (1634): IARS1 WDR1 GSTO1 ACTR3 SOAT1 NDUFB10 EIF4A3 H3-3B PA2G4 DCTPP1 USP14 ALDH7A1 UBTF ANP32A ZMPSTE24 TES NT5C2 CRELD2 EIF3A SYNGR2 PSMB6 SLC25A3 RPL11 HK1 PSMB7 ZNF326 RPL23 HPRT1 TXNDC5 CSE1L RPL12 PGK1 GOLGA2 EPHA2 PPIB ATXN2L RELA CIAPIN1 LAMC2 EIF3I CCT7 PRMT1 CAD PFN2 DNASE2 DDX46 RPS10-NUDT3 GLRX3 CCT5 SOD2 EGFR STK26 NUP37 NSUN2 DDX39B S100A9 SRSF11 BST2 HAT1 PDS5A TRMT112 N4BP3 SCCPDH CAPZA1 COX7A2 COPZ1 AP1B1 RPS5 FABP5 RPS8 SSRP1 AIMP2 CBX3 PSMD1 RBM44 SEC24B EIF2AK2 PYCR2 GTF2F1 SQSTM1 ADRM1 TBC1D23 EHD4 DDX56 PXN AKR1A1 CCS PKD2 SRPRB VPS25 RPL35 BAX GNG12 DYNC1LI2 LSR COPB1 DNAJB1 XRCC5 PAK2 DBNL RPS12 RFC2 RPL35A SLIRP MACROH2A1 UBE2K HCLS1 RPL3 CBR1 HADH ACOT9 RPS16 PSMD4 PTPA USO1 RCC2 RCN2 ATXN10 LSM12 IDH2 OLA1 REEP5 SF3B5 TSLIG3A CD59 ENO1 DYNC1LI1 EWSR1 TRMT6 SF3A2 ABLIM2 KPNA4 RTCB C1QBP SNRPF SSBP1 TIMM23B CALD1 RDH11 SPATS2 ACTG1 GOLPH3 ALB RRP12 ADSL SNAP23 MYO1B HSPB1 RPS18 LRRC59 EIF2B4 EXOSC4 ETF1 EML2 H2BC18 RSF1 MAP2K1 ALDH16A1 GSTP1 PCMT1 HNRNPH1 S100A13 COG2 SF3A3 SRPRA RNPEP MT-ND3 ZC3H14 GANAB PTBP1 TUBB6 TP53BP1 SNRNP70 SPAG9 TIMM50 RPN1 RPL26 NAP1L4 NUP88 SEC62 TPR IRF3 PTCD3 PVR ITGB4 LARS1 ALDH1A3 GPI NDUFV1 PSMD12 ACACA AACS IPO7 ENAH P4HA2 WDR36 NSFL1C FEN1 SCPEP1 GCLM EEF1D ACTL6A CYB5R3 CCT6A ACSL3 SNRNP40 NAPA PML COX6B1 DSP TNPO1 VAMP8 WTAP RALB P4HA1 SMARCC1 TARDBP ACP1 PLCB3 NOP58 MTA1 FLII RAD21 PTGES2 NELFE HMOX2 CAV1 STX12 ZFPL1 LUC7L2 GLG1 FHL2 LRRC47 SLC2A1 CCT8 ANXA2 KPNA2 NDUFS3 CTNNA1 LRBA IFI16 SLC9A1 KIF4A KBTBD3 SPECC1 UQCRC2 ZC3HAV1 ATP5F1B CLPP MTHFD1L PDIA3 ITGB1 DLD INF2 EBNA1BP2 CPT1A LSM4 SNRPC SLC33A1 XRCC1 TMED1 SKIC3 MRPS2 EEF2 HARS1 TSN AP3B1 CDV3 PDCD5 SRP72 SERPINB1 YKT6 MKI67 BCAP31 SCP2 UPF1 TOMM6 APEX1 DDRGK1 ATP5MF RB1 COPG1 PMPCB ANXA1 RNH1 NIFK SHMT2 MCM2 EHBP1L1 MYCBP ERGIC3 COPA ATP6V1B2 TMOD3 C11orf68 FASN WDR18 RBM15 EDF1 RPL10A PPIA API5 HSP90AB1 PSMC1 LSM5 SEH1L FOSL1 YWHAE GPD2 CTNNB1 GPKOW PSME3 SUMO1 TCOF1 MRPL12 RYR3 RBM47 H1-2 MCTS1 RBX1 CLIC4 RAB34 PRRC2C THUMPD1 BRD2 PSME2 RCC1 TLN1 ATP1B3 ANKFY1 PAFAH1B1 VARS1 RAN NANS CLTB PSMA5 CLPX CPNE3 TXNRD1 B2M CAB39 PNO1 HRNR TXNDC17 EIF3L CORO1C ERP44 APOO CNOT12 COX4I1 DECR1 PPL RPL13 HSPA5 MT-CO2 DEFA1 ATP5F1D GOLGB1 PYGL FKBP4 FBL NDUFA7 RPS2 EIF3C IWS1 ZNF185 IGF2BP3 MAD1L1 CCDC9B COTL1 CCDC47 PYM1 RPN2 ATP6V1E1 HLA-DPA1 PEDS1-UBE2V1 EIF3K ARHGDIB BAG3 SMC4 COPS8 STAT1 TIAL1 ICAM1 ESYT2 NOP2 TPT1 ANKRD17 EXOSC6 EIF5 PFDN5 BRI3BP TMEM263 METAP2 PFKP DDX19A BZW1 IGF2R PALLD SETDB1 MRPS9 LAD1 ZFR ILF2 TBCA PRPSAP2 STAT3 DDB1 ALDH1B1 ATIC MRPL50 NUP93 ATP5MG TOR1AIP1 TAGLN2 PSMB3 DDX21 EIF4H EXOSC3 GRSF1 ADH5 HADHA PQBP1 UBXN7 OGDH ATP1A1 CRKL SEC61B TOMM5 SET SRSF2 NDUFS8 RUVBL1 PPP2CA NDUFA13 SUCLG1 GTF2F2 HSDL2 GHITM VASP FKBP2 TACSTD2 ACADVL RBBP4 RANBP3 PSMD3 FUS G3BP1 SLC1A5 DNAJC11 EMC8 NOLC1 SF1 CPSF6 RAB11A USP7 GCN1 TIA1 TMSB10 SERBP1 SLC35B2 CAND1 NCBP3 PPP1R14B VDAC2 HSPD1 DAP3 MTHFD2 PLOD2 PPA2 CELF1 TOMM20 GLO1 BOP1 PAXX UBR4 EPS8L2 SND1 DYNLRB1 GRN MCM4 PARK7 MOV10 ATP5PF STMN1 CKAP4 PUF60 UBE4A TXLNA DAD1 CKAP5 SMARCA5 NAA15 NAPG KPNA6 ALDOA DARS1 VPS26A PM20D2 RAB32 GTPBP4 RPL10 SNU13 SERPINH1 EPB41L2 DVL3 NASP CDK9 EML4 USP10 TAP1 ADAM9 RPL32 SF3B2 MRTO4 EEF1G CHORDC1 FAM3C TBL2 SLC25A5 RPL28 MAP4K4 IQGAP1 RPL23A SNRPG AFG3L2 ELOB NCEH1 TJP2 RPS15 NUMA1 SRP54 PLIN3 YES1 EPCAM ARHGDIA TOR1AIP2 GATAD2A PLAA H4C1 UAP1 CALM1 TFG CD47 GOT2 GNG5 TIMM44 CNDP2 RAC1 AHCY RPL24 ITGA6 EIF1AX CSTB MDC1 NUP205 SQOR SNRNP200 KARS1 PLEC BID RRM1 RBM26 MED20 HIBADH MDH2 CLINT1 GDI2 RBM28 TJAP1 TSPAN31 POLD1 LOC102724594 NUCKS1 NAMPT HNRNPDL IDH1 POLD3 ATP6V1A MYBPC2 AP3D1 COMT SRSF7 IMMT PGM2 SRSF1 LYPLA1 PDCD6IP SERPINB2 HSPA9 EIF3D KPNB1 GMPS YIF1A CLIP1 SFT2D2 ETFB ATAD3A MAIP1 HEATR1 MBOAT7 ALYREF DAZAP1 SCAMP2 GSDME NEDD8-MDP1 DUT ACLY CYCS PNP RPL27A HDAC2 PSMC5 VCP GPRC5A H1-0 ZPR1 DHX9 ACTR1A PFN1 RPS13 RER1 SLC16A1 NCLN RPL22 OTUB1 EPRS1 TNS3 RO60 USP9X ARPC2 PPP2R2A ATP1B1 GID8 DPP3 UBE2N HINT1 S100A11 BZW2 ATP5F1A ATP6V1G1 BCAT2 PKM UQCRC1 MRRF SAAL1 UGP2 PFDN6 MRPL11 NT5E PRPF6 PHB2 CDC37 TGM2 CHMP4B HSPH1 IARS2 PELP1 NOL11 BAG2 RHOT2 RPL9 ELOC EIF3B RIF1 BTF3 ERLIN1 PPP3CA PRPF8 GSS NHLRC2 MSH6 PSPC1 SLTM KLC2 CCT3 ARHGAP1 PPP6C EVPL PEF1 EIF2B2 AHNAK SF3B6 RRP15 EIF2S2 ECHS1 RPL4 NME1-NME2 COLGALT1 PLS3 PSMA1 PPP4R1 SLC25A24 RPRD1B MIF ANXA8L1 NCAM2 TRA2B RPS7 VBP1 MAPK1 SRSF5 PIK3C2A JPT2 F11R SEC13 LMAN1 SPINT2 IFNK SMS GNPDA1 CAPNS1 NPC2 MRPL4 STT3A MAML3 ECH1 RECQL KHDC4 SRM HSPA4 PREP ZC3HC1 SUGT1 TPD52 SLC7A5 FIS1 BASP1 YY1 PTMS ARCN1 TUBG2 ACADSB SCYL1 CPNE1 EMC2 IER3IP1 HGS RPS25 RPL7A LETM1 NPM1 SLK POLDIP3 DDX42 SMC2 ATP5PD LRRFIP1 TGOLN2 HP1BP3 ATP2A2 MDH1 CLUH EIF4E MRPS27 LACTB2 S100A14 MYL6 RNPS1 SON NLRP2 ATP5MK DBN1 BCL10 CLTC COPB2 EIF5B VAMP7 XRN2 SFPQ AKAP8 IL1A DPM3 DDX18 IK APIP MEAK7 NIBAN1 UBE2L3 TTLL12 MAGOHB NF1 CDC42 CAPN1 IVD AHSA1 SMU1 CYBA PSMG2 NFKB2 EIF3F RBM14 SRRT GIGYF2 RPAP3 MTHFD1 NMT1 PNN DTD1 TMED7-TICAM2 ACBD3 SAE1 PSMB8 THOP1 MESD SRSF9 CS ESD RRAS2 ERH ATP6V0D1 EIF3H UBAP2L EFHD2 PARP1 RPL27 DPP9 CCAR1 PMPCA UPP1 RAB7A CSRP1 VPS35 SNRPD1 VDAC1 BCLAF1 CTTN DIAPH1 IMPA1 ADSS2 RPS6 MCU IFITM2 KRI1 ANXA3 NARS1 SREK1 RPS27A RPSA CTNND1 RAB13 SF3B1 ARPC4-TTLL3 OPHN1 HMGN2 TMED10 SRPK1 FKBP3 TBCB CSNK2A2 WDHD1 FAM120A BUB3 MYO1C CUL3 PDLIM7 CHLSN ITPA BSG G6PD EIF3M COPS4 WDR26 ACOT13 LAP3 GOLM1 CIRBP RRBP1 RPL15 LARP7 GFPT1 PELO ODAD4 PTGES3 EIF3G PTPN12 TPP2 COPS3 TKT MTX1 OSBP CUL4B OXSR1 HMGA2 NTMT1 AFDN F3 HDGF S100A10 CALU LDLR PSMD11 CUL4A RNF114 RBMX SFXN1 RPL18 ACAT1 PSMC2 GNAI3 IL18 UBA1 HACD3 RPS6KA3 S100A16 ANP32E HADHB SF3B4 ZRANB2 C19orf33 ATP5PB CCDC6 APRT COASY SDC1 UGGT1 TFAM SNRPB CMPK1 NIBAN2 TCEA1 CD81 RPL14 CAPN2 UTP14A MCM5 PPM1G XPO1 KPNA3 TPI1 UBXN4 FLNA NOMO1 PSMD14 LAMTOR1 RAB5C COX5A JPT1 CTPS1 STOML2 ELP1 PRDX1 TPM4 SUB1 ERP29 PLOD1 RPL18A HM13 SYNCRIP DCBLD2 DCUN1D1 RPS23 EIF5A VAT1 TOMM40 GAPVD1 HMGB2 CWC22 CLNS1A GLUD1 STXBP3 SRP68 DNM1L TARS1 SEC24C POLR1C RPS19 RAD23B LAMB3 PDCD10 YIPF5 RPL5 FKBP8 SCAMP3 PSME1 PSMC4 SP100 OXCT1 LDHA GORASP2 ATP5PO RPS20 RBM3 TOP2A UCHL3 DCTN1 RPS17 NUFIP2 MCM3 NUP153 CHD4 SEC14L6 RAB21 PPP3R1 NT5C3A RBMS2 ANXA7 PRPS1L1 STK4 NDUFAB1 SAP18 RFC1 HNRNPU DCTN2 RRP1 SDHA RSL1D1 GNB1 TOMM34 XPO5 SURF4 LIMA1 PHF5A UTP6 NDUFS1 SUPT16H TMED4 NOC2L PSMA4 HCFC1 THRAP3 CCT2 NAA10 SPTLC1 DNAJB11 EIF2S3 RPS11 VAPB CALML3 RFC3 PGLS OPA1 HNRNPK SLC3A2 DLST PSMB5 CHTOP MVP TMEM33 AK4 DNAJA2 CTSC CD99 SERPINB5 BPNT1 SPCS3 PEA15 HK2 PSMC3 PPP4R2 NAE1 ACIN1 SPCS2 PRDX5 MSN PIP LONP1 ZNF598 SAFB2 HDHD5 NUCLEOLIN SEC22B PRKRA IGF2BP1 HNRNPUL2 RALY DNTTIP2 ABCF1 PEX14 GRHPR AP1G1 ESYT1 PCBP1 UQCR10 CDKN2AIP TMA7 RPL17 GIPC1 SNRPB2 NOP56 VAMP3 DNAJC8 NUP155 PRDX6 PDLIM1 C2orf80 EIF4EBP1 AMN1 CAVIN1 PEBP1 MAT2B PDHB RLIG1 FARSA LCN2 PGRMC2 TM4SF19 GOT1 ZMYM4 STX7 NUDCD1 FARSB EIF6 PRDX3 NAT10 PKP3 HNRNPH3 PSMD8 ACTN1 PGM3 SUMF2 RHEB ATL3 RPS27 CTSD SCRN1 CSNK2B DEK SUMO2 ACTR1B ARPC1B RBM8A FH SAR1A PIP4P1 DIS3 CFL1 STK39 DR1 HDGFL2 HIBCH GRPEL1 M6PR SF3A1 SNRPD3 ERO1A DCD MYG1 RTRAF TXNL1 KIF5B ECPAS PFDN4 PGM1 RUVBL2 SMARCA4 PDIA4 HMGN1 PPA1 HSF4 SLC30A7 MCM7 NUP214 G3BP2 CTSB LGALS3BP SPATS2L TUFM PGD TRIM44 TRIP6 BRD4 IPO5 SRRM2 MIEN1 CD74 RPL31 SEC23B GTF2I EIF2A HNRNPD MAGEA4 SNRPD2 ATP2B3 MAPRE1 POLE3 METTL3 SNRPA1 HOMER3 SRP14 SSB RPS3A COX5B NHERF1 RPLP0 ACTR2 PSMA3 AIMP1 ARF1 SRP19 RPS21 GOSR1 SDF2L1 RAD50 GOLGA8F LIN7C RAE1 COPS5 MRPL19 AIFM1 PSMA6 PSMB4 SF3B3 WARS1 ST13 PPME1 CAST QTRT1 HMGCS1 PSIP1 SGTA SMC1A CHCHD3 CCDC50 PTGR1 FLG2 HNRNPM TRIM25 RBMS3 SH3GL1 PSMD7 EIF4G2 RPL34 CNBP ACADM DDX6 MAT2A CSNK2A1 SRSF6 SERPINB4 APEH DHFR RPL36A NUP50 CASP1 FDPS SMC3 BLVRA PSMD9 HSPE1 DDX1 MRPS26 SSR1 RPS28 RCN1 P4HB GET4 NPLOC4 LTA4H ADAR UCHL5 CNOT10 NAA50 CCT4 PDAP1 OAT ZEB2 ZYX VCL TNFAIP2 NUP54 HINT2 SNRPA HMGA1 FAF2 ABCE1 CAT ALCAM SERPINB6 MYH9 PURA RNF126 APMAP PPP1R12A PHGDH YBX1 SLC25A1 H2AC11 TM9SF2 PRKAA2 CRK MOB1A BAG6 PITPNB PDIA6 NACA ARPC5L TSLIG3B PSMB2 NUP107 IKBIP CSTF2 TOP1 RBM39 PRKCSH RANGAP1 SSR4 RAB1B GGCT ARFGAP1 JUP PSMB9 ENSA GCSH CYFIP1 GRWD1 CAPG TRA2A STOM FXR2 MACF1 LGALS1 TXNDC12 GRIN3A UBA6 LRPPRC AIP PLA2G4C DNAJC7 DNAJA3 TMEM87A NUDC STIP1 ECI1 SNX3 RBM12 ACO2 EEA1 MTDH SLC16A3 NOSIP ABI3BP ATAD1 UFD1 GART SUCLG2 MYOF NARS2 PGRMC1 CALML5 NUDT5 FLOT2 EIF3E TMCO1 TIPRL VTI1B PKP2 CDC5L NFS1 CDK1 POLR2H BOLA2 TJP1 PPHLN1 TP63 TSFM TMSB4X DHX15 SEC11A ALDH18A1 MLEC PFDN1 PGAM1 RPLP2 TRIM28 KHDRBS1 PABPC1 CANX ALDH2 DYNLL1 TMPO USP47 RANBP1 SLC38A1 YARS1 TIMM10 PURB AKAP12 RPS14 TMEM109 SARNP SNX6 APOL2 TIGAR HERPUD1 GPN1 SART3 DSTN EEF1B2 TMX1 PPP1R13L ANXA5 TIMM13 MAPK1IP1L RPL7 UBA2 CLIC1 PMM2 GNPNAT1 AASDHPPT FCSK ILF3 PAFAH1B3 SBDS PDHX OGFR MYL12A CCDC124 PES1 COPE MACROD1 FSCN1 DUS3L MSH2 NDUFB4 UBQLN1 STRAP UBA5 ATP5F1E PICALM RHOG STRN3 LANCL2 ZNRD2 CSTF3 SNX2 BLVRB MYCBP2 MYDGF TUBA1B CLDN1 SLC25A11 LAMP1 GSPT1 S100A2 OGT TWF1 PSMA7 PCNP RTN4 RPA1 CSDE1 EMG1 RPS24 RHOA RAC2 EARS2 CPD CAP1 TPD52L2 SLC25A22 ATP5IF1 RPS26 HSD17B4 RBM4 NCBP1 DSG2 YTHDF3 GSTK1 PRKDC CLTA RARS1 EIF3J MFAP1 UBXN1 ASPH CWC15 RPL29 ATXN2 PFDN2 TOMM70 SOD1 PAICS THBS1 S100A6 NDUFB1 XRCC6 WDR5 H1-10 MARCKSL1 PSPH THOC2 TALDO1 NONO ALDH3A2 BABAM1 LASP1 DTYMK HPCA SPTBN1 CHMP1A DDX17 KTN1 AK2 AGFG1 RPL8 NSF ITGA3 SPTAN1 RPL19 NIT2 IDH3A ROMO1 ELOVL1 CAPRIN1 METAP1 MATR3 PTPN2 U2AF2 MIX23 ELAVL1 PTMA MTREX AARS1 DNMT1 HYOU1 MAP4 GLS TCP1 ANLN EIF2S1 TOMM22 TRMT10C MARCKS RABGAP1 PITRM1 ATP5F1C PCNA MAOA SLC38A2 EIF1 RPL13A FKBP1A TXN ATG3 NDRG1 MRE11 KCTD12 EIF4A1 ETFA FNTA HLA-A CARS1 CCDC187 CHP1 BICD2 MCM6 RPL30 RPL36 KHSRP DYNC1I2 CAPZB AKR1B1 RALA HDLBP RPS4X GPS1 IFI35 PTPN1 PSMD2 IMPDH2 NUDCD2 AGPS PABPN1 HNRNPL MYBBP1A CASP4 MT2A ADI1 DRG1 SORD HNRNPA1 PGAM5 RPL6 TFRC MTA2 NUP98 PSTPIP2 S100A7A SRP9 MPDU1 MTPN WDR43 ERGIC2 HEBP1 PPP2R1A PDLIM5 MICOS10 BANF1 OCIAD2 OAS3 DYNC1H1 LUC7L3 GAPDH UBE2Z PRPF19 SWAP70 LSM2 HOOK1 RAP1B DDOST USP5 PDLIM4 NUCB1 TXLNG CNOT3 EMD ARPC3 AK1 TUBB4B CD44 PPP6R3 GABRG3 IGF2BP2 MTAP PHPT1 RPS3 HNRNPC PSMB1 EIF4B RPS9 SART1 RAB2A CALR CACYBP HSD17B10 LARP1 PPP1CC CNN2 NDUFA5 PSMD13 PSMC6 PLP2 RACK1
Column: ADVS-7-2002747-s002.xlsx-3rd_probe-Unnamed_0
Caption: Supporting Information  Click here for additional data file

Genes (1415): HMGB2 SPCS3 DSC1 EPRS1 ITGB4 SPC24 DIAPH1 RUVBL2 ATP5IF1 HSPE1 HNRNPL PA2G4 PSMD7 EPS15L1 LGALS3BP SLK NSFL1C SEC13 GAPDH AIFM1 TNFAIP2 PRDX5 GANAB RBX1 GPI SLC2A1 HAT1 KTN1 ANLN PGK1 MYOF CCT3 SWAP70 CPSF1 BABAM1 RPS28 WFDC2 PRKCSH FXR1 RAD1 PPP6R3 NAE1 CRYBG1 HADHA DYNLRB1 ITGB1 IPO7 RALA PITPNB NASP PPA1 TOMM22 SSB PSMD2 RPS3A UBQLN1 GATAD2B SUPT16H SFXN1 CTSB BCAR1 ARHGDIA CAD VDAC1 ETF1 COPE ERP44 KGD4 BCAS2 ANXA11 DKC1 CAVIN1 PPP1R12A PPME1 DYNLL1 PSMD11 SDHA SETD7 DCD CYB5B RAB11A NDUFS7 ZC3H15 CARM1 F3 RPS2 EIF4G1 OCIAD2 RPS24 SUV39H2 SEC22B RUVBL1 FABP5 MDH2 FIP1L1 CAPZA1 MCM6 RPS12 SNRPN DHFR EFTUD2 SHMT2 ILF3 G6PD ALDH18A1 IFI16 CCS GPN1 ZC3HAV1 PARP1 SEC24C BTF3 PHB2 SUB1 STOM GART PABPN1 ARPC2 MBOAT7 TWF1 SEC23A VPS28 RBMX TFRC SLC25A5 PM20D2 PSMB6 AP2A1 TRA2B TNPO1 RPS13 EIF3D G3BP2 ICAM1 HPRT1 PSMA1 NACA UAP1 NUDT5 HNRNPH3 UBAP2 MCM5 PSMG1 RPL14 SRP68 PNMA1 OTUD6B RPL13 ARF3 S100A7A HNRNPUL1 S100A11 NAA50 TRMT10C KPNA1 PES1 CNDP2 H3-3B CD47 TGOLN2 SEC62 NAA15 TPP2 HMGCS1 SNAP23 AP2B1 TALDO1 IRF2BP2 CWC15 NOLC1 PARVA HDGFL2 CLPTM1 UBA6 DNAJB11 SPECC1 RALB RRM1 ALDOA STK24 CNOT10 KPNA2 UQCRC1 PAFAH1B3 GOLM1 CALM1 LTA4H DDX19B SRPRA GSTK1 ADAR EIF2S1 SF3B6 AHCY AARS1 FLII LOC102724594 RPS14 FSCN1 PSMA6 MAPK1 SSR1 YTHDF2 APOO APEX1 ACTR1A TAGLN2 MYBBP1A PKM ACAT2 NUDCD2 ACP1 AK1 NDUFV1 SND1 BZW2 NUCKS1 ITGA6 RPL27A CTNNB1 SERPINH1 ARCN1 YTHDF3 COX6B1 NDUFB10 NME2 ATG3 SUCLG2 POLR2H PGRMC2 CORO1C CHMP4B SMS CDK1 GOT1 TBL2 HP1BP3 IL1A SF3B3 RAB21 BUB3 SCAMP2 NDUFS6 EIF3E HSPA4L NUDCD1 SF1 NLRP7 NCLN RPL7A POLR1C ADSS2 MDC1 GRHPR ZFR THUMPD1 HNRNPM DDX21 PFDN2 RPL12 G3BP1 SNRPF HSPD1 TJP2 DLD EFHD2 DEFA1 LSS HIBADH CLIP1 SPATS2L VAMP3 HADHB DENND4C IMPDH2 NHERF1 TRIP6 ATP6V1E1 IDH1 SDF4 ROMO1 RFC2 PDLIM5 LRRFIP1 TUFM TRIM25 RDH11 GOT2 CLINT1 PSMB2 LAMC2 SSU72 RPA1 MRRF JUP APIP EIF4H TOMM20 TIMM13 NUP155 S100A14 PSMB1 PITRM1 SLC38A2 TOR1AIP1 BAG3 EIF3H FKBP4 RNPEP STAU1 UGGT1 GPS1 HSPA9 BCL10 PGAM5 PSMA7 METAP2 RPS3 STT3A AIP AP1B1 ACO2 ATP6V1G1 TECR TUBB4B CLDN1 DSG2 PLP2 NUP160 CARS1 CTSD CDV3 XRN2 PRKDC PPIA ACOT9 BASP1 ZMPSTE24 KARS1 SCARB2 SERPINB1 TIMM8B RBM15 ACTN4 DDX39A TMEM263 TP53BP1 SEC61B NPTN DNASE2 TSN EIF4EBP2 ATP6V1B2 RRBP1 ESD ITGAM SUMO2 TSLIG3B ELAVL1 PUF60 LCN2 COPA ATP5MG TXNDC12 FLOT2 CPD RPL27 PSPC1 LMAN2 PPP2CA NFKB2 PPP2R5C GFUS CHLSN NUP54 REEP5 TRMT112 EDF1 LANCL2 FLNA OAS3 EIF2A EPHA5 RECQL SGTA NUP214 SMC1A RPRD1B PRPS1L1 PPA2 RTN4 EIF4A1 HMGA2 RAB1B JPT2 PRMT1 DNAJA2 RHOG AATF COL17A1 SNU13 NCEH1 COPS3 PFN2 PLEC EGFR MIX23 LETM1 THRAP3 SMARCC2 NOP58 COLGALT1 HSPB1 FER1L6 KPNB1 RBM4 NPM1 PMM2 DUT PNP PSMD14 ATAD3A IL18 TPI1 YKT6 HSD17B4 PXN ENO1 HMGN1 RELA COPS4 SF3B4 RPL29 RPAP3 RPL10 SUN1 PSME3 LSM8 PDAP1 TMED4 SRRM1 GBE1 APRT METAP1 UBE2N LAMP1 GGCT MT-ND3 HNRNPD NDUFS8 GLRX3 DYNC1I2 ACLY EIF5A PTMS DNAJC9 RPL6 MANF SOD1 EIF5B P4HA2 IPO5 EEF2 ILF2 BLVRA PPM1G ARPC5L MTAP CHTOP FEN1 GNB1 CCT2 SNRPB2 SAMM50 DYNC1LI2 BLVRB RPL10A PICALM FIS1 TPM3 CALU RER1 AKAP12 NTMT1 CD44 PML SSRP1 MCM7 MAP4 XRCC6 ELOB IER3IP1 EIF2S2 PGM1 CANX SERPINB3 PSMA4 FKBP3 MAPK1IP1L GOLGA2 SLC16A3 API5 LCP1 CNN2 RPS5 BZW1 VARS1 DCTN2 TXLNA EIF5 COX5A MT2A RBM14 ATP5F1D ECI1 RPL23 NAT10 SLC7A1 PRPF8 EHD1 LAMB3 RPL18 LRPPRC ALDH2 PLOD2 DDX1 AP3B1 PTGR1 PPP4R3A ADSL FKBP2 EEF1D PSMD12 NUP37 UBQLN2 CTTN MTX1 ANXA2 DHX9 MTPN CACYBP DSP COTL1 ERLIN1 IQGAP1 RTCB SERPINB2 TOMM6 HDLBP ENSA ERP29 RARS1 IDH3A RPS8 RPS9 SMC4 TP63 UBXN1 GLO1 MARCKS UBA2 LAD1 RNF126 SYNCRIP COPS5 C1QBP DAZAP1 HNRNPA1 RPL3 FAM120A MVP RAB5C CD81 CKAP4 PFDN6 COPG1 HK1 P4HA1 PMPCA SSR4 LSR RTN3 VDAC2 RPL36AL TPT1 CSDE1 CAPRIN1 CAPNS1 AIMP1 SRRM2 SNRNP70 POLE3 S100A16 APMAP AP1G1 IMMT PTPRK AHNAK DAD1 SH3GLB2 PGD RPL30 VAPB MAP7D1 MIF PSMD9 EPCAM HDGF RPL34 VBP1 HNRNPC UBAP2L TCOF1 VAT1 XPO5 PDCD6IP NUP153 DHX15 KMT2C GRWD1 PDP1 FKBP8 PURA TLN1 ECHS1 TARS1 RPS19 NDUFAF3 RTF2 MRPL49 GRN PAK2 SLC1A5 ITGA3 CD99 MCM4 PLOD1 SEC61A1 PTBP3 SRSF6 CAST TXNDC17 ALDH7A1 TGM2 MRPS18B CTPS1 TXNL1 EWSR1 EEF1G CDC37 TACSTD2 SYNGR2 UPF1 STAT1 TUBB6 PHC2 SUMF2 NUCLEOLIN RACK1 ROCK2 SET AGPS AGFG1 CCT6A SNRPD3 WDR36 RPL26 SDC4 RCC2 NUP93 TMED10 SPTLC2 RPL24 PAFAH1B1 HLA-A RPLP0 DDX6 OXCT1 EIF1AY AKR1B1 UCHL3 TXN NUP205 SPCS2 SNRPA DDOST VASP TM9SF2 EXOSC4 RPLP2 LSM12 CAPZB GLG1 DENR RPSA P4HB SLC35A4 GTPBP4 GMFB RPL35 NUMA1 BCLAF1 DYNC1LI1 NDUFA13 MYO1C RPL18A GSTO1 PEX19 GORASP2 RPS26 RPS4X TARDBP PSMC5 HSDL2 EIF3J EIF3C HARS1 RPL22 RAD23B MRPL11 KBTBD3 RPL23A UQCRH PPP1CA LUC7L3 PSMD4 HNRNPDL CMPK1 PABPC1 UQCRB FAM3C H2AC6 PTCD3 SLC3A2 PRKRA DLST CAV1 RPL17-C18orf32 CTNND1 CHMP5 SUCLG1 HMOX2 TMPO PPT1 BAP1 ATXN2L TRIR HNRNPK RAB7A TMSB10 PPP3CA RAB32 TXNDC5 CPNE3 SH3BGRL3 EPS8L2 NDUFA5 TRIP11 CLTA CLTB DBN1 RANBP1 DDX56 NELFE CNN3 PHPT1 PTBP1 RPL9 SRRT ADRM1 GLMN RPL13A EIF3F TOP2A TJP1 CDC5L MYH9 UBA1 TPR SF3A3 ALB HGS ATP5F1A PDIA6 SUMO1 ANXA5 FARSB AP1S1 RPL15 B2M UGP2 HMGN3 USP14 VCP CCT8 TIMCC NDUFS1 CBR1 NLE1 H1-0 EPS8 TPD52L2 DARS1 ALDH9A1 ALDH1A3 GFPT1 NUCB1 RPN2 SURF4 CAPN2 RANBP3 RFC3 MYO1B LSM3 ITPA HIGD1A PFDN1 COG2 SRSF2 SEC16A PVR SFPQ SSBP1 TOMM34 SMARCA5 TUBA1C CD59 MAN2B1 NARS1 RPS21 NSUN2 KHDRBS1 MAP7 YAP1 H1-10 SAP18 ANXA8L1 BRI3BP RPS25 NIBAN1 STAT3 EEA1 LSM5 NPC2 ACBD3 ERH PSMC6 CAPN1 PKP2 SLC7A5 CLIC4 KCTD12 OAT RPL5 COX4I1 TOP1 RPL8 M6PR SARS2 CLIC1 ACACA TCEA1 SRSF1 SNRPG HMGA1 ARFIP2 MCM2 GLS PDIA4 DNAJC8 HNRNPH1 PHGDH PLIN3 FBXO2 ATP5F1B SNX5 EHD4 DSTN RPL19 MTA2 PGM2 ATP5PO FAM91A1 HCLS1 NUDC PAXX PRDX1 ACTL6A PDCD5 BICD2 TAX1BP3 PSMB7 ERO1A DBNL SRI YBX1 KIF5B PHF5A RBBP4 ACTR2 RBM25 NPM3 SCRN1 NMI ST13 CCT4 PDIA3 PRPSAP2 PTMA NIT2 LASP1 CSRP1 UPK3BL1 BTF3L4 DNTTIP2 PDHB MCM3 HRNR CALR CRK YARS1 XPO1 RPN1 PIN4 ACTG1 NECTIN2 ATP5F1C YWHAE EPB41L2 WARS1 PDLIM7 RPL35A RBM39 MT-CO2 MTHFD1 RPS27A ELOC LDHA PGAM1 LARS1 EIF4B MRPL53 EMD BYSL SERPINB6 UBE2V2 PRPF19 RNPS1 POLD3 DPP3 RTRAF PFAS EXOSC3 ZYX EIF1 SPTBN1 SNX1 PPIF STMN1 DLGAP4 MSN FAF2 TES CYFIP1 RNF207 WDR18 KPNA4 DDB1 TMA7 CHORDC1 RCN2 ACIN1 GOLGB1 S100A9 HDAC2 ECH1 STIP1 COPB2 PRDX3 CDA ATL3 PPP1R14B CALD1 PRRC2C ASPH NPLOC4 SCP2 UPP1 SLIRP TMEM17 RANBP2 IVD CTSH CLTC SP100 SRP54 GABRG3 ATP5PF EIF3M ERAP1 MDH1 STRAP GSS HYOU1 GPD2 NANS H1-2 TBCB ABCD3 PSAP LSM2 LRRC59 ZC3H14 UBE2L3 SNRPD2 PCNP MSH6 PSMB10 CLUH RPL32 POLDIP3 RSL1D1 TRIM28 ZNF185 SNRPA1 NCAPH HACD3 BAG6 PCNA CAP1 PSMC2 MICOS10-NBL1 MATR3 HSPBP1 TMCO1 RANGAP1 SRPRB OPHN1 STX7 ESYT1 RPS17 SLC25A13 SH3GL1 CBFB MCCC2 FLG2 DYNC1H1 PSMD5 SLC33A1 NCAPG KPNA3 PREP S100A6 MRPS22 PPP2R1A MTDH EML2 SNX6 USO1 MARCKSL1 VAMP8 MRPS2 CSTF2 VPS26A RUFY1 EIF3A GDI1 INF2 EIF3B RCC1 RBM3 TFG EIF3K PPL TKT LCK ACADVL FARSA DR1 EIF2S3 FKBP1A GCN1 PSME1 POLR2D CBX3 BANF1 CHCHD3 GPKOW TMSB4X PDS5A SRSF11 HSPA5 IMPA1 BSG ANXA1 ATP5PB RPS27 ACSL3 SF3A1 SRP9 PRDX6 MRPL48 SRPK1 SUGT1 H1-5 UBR4 NMT1 MSH2 VCL HM13 PFN1 SLC25A22 HNRNPUL2 GNPNAT1 PFKP MXRA7 COX7A2 ATP5PD SQSTM1 PTPA TIMM44 NUP50 COPZ1 HEBP2 PTPN1 CHD4 SPTAN1 NT5C3A SLC25A3 SERPINB5 CORO1B RPL36 OGDH CASP1 WTAP FUS SORD TRIP10 RFC1 BID MAPRE1 PSMD13 SNRNP200 XAB2 EIF3I OLA1 RPL7 TIMM23B RBMS2 EIF3L FKBP15 FH IFITM2 UQCRC2 PAICS EXOSC1 CIAO1 DNAJA1 ETFB SART1 UBE2E1 SRSF3 SRSF9 COPB1 RAB2A HMGN2 GCSH ABCE1 EPHA2 ZRANB2 PLAA RPL21 BAG2 RPS6 RTN4RL2 SON DNAJB1 MAGEA4 S100A10 CSTB ATP5MK REPS2 ATIC CCT5 PPP2R2A HSP90AB1 WDR5 SPTLC1 TOMM70 CASP14 PFDN4 NUCB2 CSNK2B IARS1 PSMA3 SQOR HSD17B10 PIN1 CNBP PSMD3 MYDGF ATP1A1 ANKRD17 HINT1 HNRNPU PPP2R5E TBCA TCP1 EIF4E PIP TOMM40 SF3B5 IDH2 MRPL4 ETFA RNH1 EIF4A3 DEK ACAT1 SAFB CAT HSPA4 PBDC1 PGRMC1 PDLIM1 PRSS1 PPIB NAPA SPAG9 TIAL1 SKIC8 ANXA3 STK39 PYM1 ANP32A TPD52 TSFM WDR43 SFT2D2 SF3A2 PAWR MCMBP EIF4EBP1 PSMA2 SNRPE NSF DCUN1D1 CTNNA1 PARK7 GSPT1 NAP1L4 SART3 RPL4 FASN WDR1 PEBP1 SCPEP1 EHBP1L1 TMEM245 EIF4G2 CHCHD2 CCT7 PCMT1 HPCAL1 OTUB1 H4C1 QSOX2 EML4 S100A2 GMPS ARHGDIB LIMA1 PCBP1 UBE2K PMPCB MACROH2A1 BPNT2 PEA15 TIMM50 RCN1 BCAP31 EIF6 SCAMP3 CAND1 MTCH2 DNM1L PEF1 RRP1 LMNA LGALS1 FOXC2 RRAS2 VPS35 CLCC1 AIMP2 ZNRD2 NUP88 CAPG GNG12 CASP8 CPNE1 AP3S1 SSR3 JPT1 CUL3 NCBP2 MYG1 OPA1 KHSRP IGF2BP1 U2AF2 BIN2 CIRBP TRIM44 COPS8 SOD2 CYB5R3 IGF2R RALY RBM8A RPS15A XRCC5 RHOA SLC25A11 SLC35B2 GSTP1 CSE1L ITPR3 RPS11 MYL12A DTX4 THBS1 RPS18 SF3B1 ARFGAP1 RPL11 ACTR3 SERBP1 NDUFS3 CLNS1A CS ATXN10 CFL1 ANXA7 PSMA5 RPL28 EEF1B2 PSMB5 MAT2A MYL6 S100A8 RAP1B DCTN1 ARPC1B RPS16 FKBP9 FHL2 SRP14 RAN CPSF6 LAP3 GNAI3 EIF3G TMEM33 DTD1 GIGYF2 APOL2 SF3B2 TMX1 STOML2 IARS2 CKAP5 PCNT FRG1 SAR1A BAX LARP1 SARNP LUC7L2 RPS20 PSMC3 CTSC NOP2 ANP32E CIAPIN1 WDHD1 CALML5 OGFR ATP2A2 LMO7 NUFIP2 PYCR2 SAE1 ABCF1 PRPF6 GET4 ALYREF NAMPT GLUD1 CD63 MACF1 ALCAM NAA10 IFI35 CNOT12 SRP72 CHP1 CLPB PDHX LMF2 PSME2 BOLA2 DCTPP1 SDHB GRPEL1
Column: ADVS-7-2002747-s002.xlsx-3rd_RNA--Unnamed_0
Caption: Supporting Information  Click here for additional data file

Paper: PMC7675039 (part 2 of 3)
